Gene lists read by software from the paper's tables and supplementary files (Rummagene). Names were converted to human gene symbols, whatever the organism studied; row order is not kept.

Genes (16): ACE, AGT, CETP, F2, GJA5, GNB3, IL10, IL6, KCNE1, KCNE4, KCNE5, KCNH2, MMP2, NOS3, SCN5A, SLN
Column: v1.xml-Table_1-Gene

Genes (17): ACE, AGT, CETP, F2, GJA5, GNB3, IL10, IL6, KCNE1, KCNE4, KCNE5, KCNH2, MMP2, NOS3, OCA2, SCN5A, SLN
Column: v1.xml-Table_3-Gene

Paper: PMC3068750
